Paper: PMC10350077 (part 4 of 6)
Gene lists read by software from the paper's tables and supplementary files (Rummagene). Names were converted to human gene symbols, whatever the organism studied; row order is not kept.

Column: media-4.xlsx-Neuron_phospho_Down_500_EnrichR-Term_2
Genes (43): ACP1, BDP1, CDC14A, CDC14B, CTDSP1, CTDSPL, DUSP22, PDP1, PDP2, PHLPP1, PHLPP2, PHPT1, PPM1A, PPM1B, PPM1F, PPM1G, PPP1CA, PPP2CA, PPP3CA, PPP4C, PPP5C, PPP6C, PTEN, PTP4A3, PTPN1, PTPN11, PTPN12, PTPN13, PTPN2, PTPN23, PTPN6, PTPRA, PTPRB, PTPRC, PTPRE, PTPRF, PTPRH, PTPRJ, PTPRO, PTPRT, PTPRZ1, SCP2, SSH1

Column: media-8.xlsx-PPM1D_tr_LPS_vs_Cont_LPS-Gene_Symbol_1
Caption: significant increase in the LPS treated PPM1D+/tr microglia, and 182 showed a significant decrease (**Additional file 8: Table S6**)  Additional file 8: Table S6. LPS treated microglia phosphoproteomics, PPM1D+/tr vs controls. Phosphoproteomics was carried out on LPS treated microglia using the same samples described in Additional file 7: Table S5. Tab 1 (PPM1D+tr LPS vs Cont LPS) shows differentially phosphorylated phosphosites arranged by total score in descending order and the GO analysis. Tabs 2 and 3 (PPM1D+tr LPS enriched Up KEGG; PPM1D+tr LPS enriched Down KEGG) show the KEGG pathway analyses for phosphosites that increase or decreased, respectively
Genes (180): ADGRE3, AFF4, AKAP11, AP3B1, ARFGEF2, ARHGAP9, ARRB1, ATF2, ATP2B4, BABAM1, BCL10, BCL3, BCLAF1, BCOR, BOD1L1, BUD13, C9orf78, CANX, CAP1, CCAR2, CCDC12, CCDC43, CCDC88B, CCNL2, CD44, CDC42EP3, CDKN2AIP, CEP170, CHAMP1, CHMP2B, CHMP3, CLCN7, CNKSR3, CNOT2, CTR9, CUL4A, DAB2, DBNL, DDX55, DIDO1, DNTTIP2, DOK3, DVL3, EAF1, EIF3B, EIF3CL, EIF5B, EPB41, EPS15L1, ERF, FMNL1, FNBP1, GPATCH8, GPR35, GTF2F1, HERC1, HERC2, HIRIP3, HMGCS1, HNRNPA1, HNRNPC, HSP90AA1, HSP90AB1, ICAM3, IL16, INTS10, IRAG2, IRF2BP1, KCTD12, KIAA0930, LAMA5, LARP1, LARP7, LBR, LCP2, LIN28B, LSP1, LTB4R, LYN, MAP3K2, MARCKSL1, MBP, MEF2A, MFAP1, MICALL1, MINK1, MKI67, MPHOSPH8, MRE11, MSL2, MYCBP2, MYO18A, N4BP1, NDRG2, NFATC2, NIBAN1, NSUN2, NUCKS1, NUCLEOLIN, OTUD4, OXSR1, PAK1, PATL1, PDS5B, PFKFB2, PFKFB3, PGM2, PGRMC1, PI4KA, PILRA, POGZ, PPHLN1, PPIG, PPP1R18, PRAM1, PRCC, PRKD2, PRP4K, PRRC2C, PSME3, PTPN23, PVR, PWP1, PXN, RAB11FIP1, RALGAPA1, RALGAPA2, RASAL3, RB1, RBM25, RBM33, RBM39, RELL1, RNF20, RNF31, RPL23A, RPRD2, RPS3, RPS6, RPTOR, RSF1, SAMD4B, SH3BP1, SIPA1L1, SLC16A3, SLC29A1, SMARCA2, SMARCAD1, SNX5, SPN, SPTBN1, SRC, SRRM1, SSB, STIM2, STK11IP, STX12, STX7, SUN2, TBC1D10B, TBC1D25, TBC1D4, TBC1D9B, THRAP3, TMX1, TNFAIP3, TOP2A, TP53BP1, TSLIG2, UBE4B, UBR4, UNC93B1, USP15, USP39, VASP, VIM, WAPL, ZBTB7A, ZDHHC5, ZNF687

Column: media-8.xlsx-PPM1D_tr_LPS_enriched_Up_KEGG_-Gene_Symbol
Genes (615): AAK1, ABCC1, ABCC4, ABCF1, ABI3, ACAP2, ACIN1, ACLY, ADD3, ADGRE3, AHNAK, AMPD2, ANAPC4, ANKHD1, ANKRD17, ANKS1A, APBB1IP, APOBR, ARGLU1, ARHGAP22, ARHGAP31, ARHGAP35, ARHGAP4, ARHGEF1, ARHGEF11, ARHGEF2, ARHGEF6, ARHGEF7, ARID1A, ARID3A, ARL6IP4, ARMCX3, ASMTL, ASPSCR1, ATF7IP, ATG16L1, ATG4B, ATG9A, ATL2, ATP2B1, ATP6V0A2, ATXN2L, BABAM1, BAD, BAIAP2, BASP1, BCCIP, BCKDK, BICD2, BIN1, BIN2, BIRC6, BNIP2, BRAF, BRD3, BSG, BUD13, C2CD2L, C2CD5, C5AR1, CAAP1, CAD, CAMK1, CAMK1D, CAMSAP1, CANX, CAPG, CARD11, CARD9, CARMIL1, CASC3, CBX3, CBX5, CCAR2, CCDC25, CCDC43, CCDC6, CCDC86, CCM2, CCNYL1, CCR1, CCR7, CD2AP, CD2BP2, CD300A, CD44, CDK2, CEBPZ, CENPA, CEP135, CEP43, CERT1, CHCHD3, CHMP2B, CIAPIN1, CLASP1, CLCN7, CLINT1, CLN3, COPA, CREBBP, CRK, CSF1R, CTNND1, CTPS1, CTR9, CX3CR1, DBNL, DCAF5, DDX24, DDX42, DDX55, DENND3, DIDO1, DNAJC17, DNTTIP2, DOCK10, DOCK2, DOCK4, DOCK5, DOCK7, DOCK8, DPYSL2, DTNA, DYNC1LI1, EBAG9, EDC4, EEF1D, EFHD2, EHBP1L1, EIF3B, EIF3CL, EIF4ENIF1, EIF4G1, EIF4G2, EIF4G3, ELL, EML4, EP300, EPB41L2, EPB41L3, EPHA2, EPN1, EPS8, ERCC5, EVL, F11R, FAM53B, FASN, FCER1G, FERMT3, FGD5, FIP1L1, FKBP15, FLII, FMNL1, FMNL2, FNBP1, FNBP1L, FNBP4, FOSL2, FOXN3, FYB1, FYTTD1, G3BP1, GAB2, GAK, GAPDH, GATAD2B, GBF1, GFPT1, GGA1, GIT1, GIT2, GLYR1, GMIP, GNAS, GPAT3, GPR35, GPR84, GPRIN3, GPS1, GSK3A, GTF2F1, GTF2F2, HCAR3, HCK, HCLS1, HDGF, HDGFL2, HELZ2, HERC1, HERC2, HFE, HIVEP1, HIVEP3, HLA-A, HMGCS1, HNRNPC, HNRNPU, HNRNPUL2, HSD17B4, HSF1, HSP90AB1, HSPB1, HSPBP1, HUWE1, HVCN1, ICAM3, IGF2R, IKZF1, IL16, IL1A, ILF3, INPP5D, INTS1, INTS10, IPO5, IRF2BPL, ISG20, ITGA5, ITGB2, ITPR1, ITSN1, JPT1, KCTD12, KDM3B, KHSRP, KIF1B, KLC4, KRI1, LAMTOR1, LARP1, LASP1, LAT2, LBR, LCP1, LCP2, LEMD3, LEO1, LIG1, LILRB2, LIMK1, LMNA, LMO7, LRCH1, LRRFIP1, LRRK2, LSP1, LST1, LTB4R, LYSMD2, MACF1, MAP2K4, MAP3K7, MAP4, MAP4K4, MAPK1, MARCKS, MARCKSL1, MAVS, MB21D2, MBP, MCF2L, MCM2, MCM3, MECP2, MFAP1, MICAL1, MIDEAS, MINDY1, MIOS, MKI67, MORC2, MRE11, MSN, MTDH, MVD, MYBBP1A, MYCBP2, MYH9, MYO1F, MYO9B, MYOF, NACA, NAP1L4, NASP, NAV1, NBAS, NBEAL2, NCAPG, NCBP1, NCF2, NCK2, NCOR1, NCOR2, NDRG1, NDRG2, NDRG3, NEDD4L, NEK9, NELFA, NEMF, NFAM1, NHERF1, NIBAN2, NIPBL, NME1, NMT1, NONO, NRBP1, NSFL1C, NUCB1, NUCKS1, NUCLEOLIN, NUFIP2, NUMA1, NUP188, NUP50, OPTN, OSBP, OSBPL11, OSBPL3, OSTM1, OTUD4, OXR1, PACS1, PAG1, PAK2, PALD1, PALLD, PALM2AKAP2, PANK2, PARN, PARP12, PARP9, PAXX, PBRM1, PCBP1, PCIF1, PCK2, PDAP1, PDCD5, PDHA1, PDLIM2, PDPK1, PDS5A, PDS5B, PEA15, PEX1, PGM2L1, PGM3, PHACTR4, PHF2, PI4KA, PIGR, PIK3AP1, PIKFYVE, PILRA, PKM, PKN2, PLCB2, PLEC, PLEK, PLEKHA2, PLXNC1, PML, PPAN, PPP1R12A, PPP1R2, PRAM1, PREX1, PRKAA1, PRKAB1, PRKACA, PRKAR1A, PRKAR2A, PRKCD, PRKRA, PRP4K, PRPF6, PRRC2A, PSD4, PSEN1, PTPN12, PTPN6, PTPRC, PTPRJ, PUS1, RAB11FIP5, RAB12, RABGEF1, RAD23B, RAF1, RALGAPA1, RALY, RANBP2, RAPGEF1, RAPGEF2, RAPH1, RASA3, RB1, RBBP6, RBM33, RBM6, RBM7, RBMX2, RCC2, RCSD1, REPS1, RETREG2, RETREG3, RFFL, RFTN1, RGS10, RGS12, RGS14, RGS19, RHBDF2, RIC8A, RIN1, RIPK3, RIPOR1, RMDN3, RNF139, RNF213, RNF31, ROCK1, RPRD2, RPS3, RPS6KA1, RPS6KA3, RPS6KA4, RRAD, RRAGC, RRBP1, RREB1, RRP1B, RSRC2, RTF1, RTN4, RUNX3, S100A9, SAMD4B, SAMHD1, SAMSN1, SASH3, SCAF1, SCAF11, SCAF8, SCFD1, SCRIB, SEC16A, SEC22B, SEC31A, SELPLG, SERF2, SERPINA1, SFSWAP, SH3BP1, SH3BP5L, SH3KBP1, SH3PXD2A, SIDT2, SIGLEC10, SIGLEC5, SIN3A, SIPA1L1, SIPA1L3, SIRPA, SKIC2, SLA, SLC12A6, SLC16A1, SLC20A2, SLC23A2, SLC35H1, SLC43A2, SLC4A2, SLC9A1, SLTM, SMAP2, SMARCA2, SMARCA4, SMARCC1, SMARCC2, SMC4, SNAP23, SNIP1, SNN, SNRNP200, SNTB1, SNX17, SNX29, SON, SORBS3, SORT1, SP100, SP110, SPAG9, SPECC1, SPEN, SPG21, SPN, SPP1, SPRED2, SQSTM1, SRC, SRGAP2, SRRM1, SRRM2, SRSF2, SRSF3, SRSF4, SRSF5, SRSF6, SSB, SSH1, STAT1, STAT5A, STK11IP, STK3, STK4, STMN1, STRIP1, STX11, STX7, SUN2, SUPT5H, TACC1, TAGLN2, TAOK1, TAOK3, TARBP2, TBC1D10A, TBC1D10B, TBC1D22A, TBC1D4, TBC1D8, TERF2, TFEB, TGOLN2, THRAP3, THUMPD1, TJP1, TLE3, TLN1, TMC8, TMEM163, TMEM230, TMPO, TMX1, TOMM70, TOP2A, TOR1AIP1, TPI1, TPMT, TPR, TRA2A, TRAF1, TRAFD1, TRAPPC12, TRIM28, TRIM36, TSC22D4, TTC7A, U2AF2, UBA1, UBA2, UBE2J1, UBE2V1, UBR4, UBR5, UCHL3, UFD1, USO1, USP10, USP7, USP8, VAMP3, VASP, VCPIP1, VIM, VIRMA, VPS4B, WAC, WARS1, WASHC2A, WDFY3, WDFY4, WDR3, WDR43, WDR44, WIPF1, WNK1, XPO4, XRN2, YBX1, YTHDC1, YTHDC2, YY1, ZBTB7A, ZC3H13, ZC3H4, ZC3HAV1, ZDHHC18, ZFP36, ZFYVE19, ZMYM3, ZMYND8, ZNF148, ZNF276, ZRANB2, ZYX, ZZEF1

Column: media-8.xlsx-Controls_LPS_enriched_Down_KEGG-Gene_Symbol
Genes (1084): AAK1, ABCC1, ABCC4, ABCF1, ABI1, ABL1, ABL2, ABR, ABTB2, ACACA, ACAP2, ACIN1, ACLY, ACSS2, ACTB, ADAM19, ADAP2, ADD3, ADGRE1, ADRB2, AFDN, AFF4, AFTPH, AGPS, AHCTF1, AHNAK, AIF1, AKAP11, AKAP13, AKAP8, AKAP8L, AKT1, ALDOA, ALG3, ALOX12, AMPD3, ANAPC1, ANKLE2, ANO6, ANP32A, ANP32B, ANXA2, AP3B1, AP3D1, APBB1IP, APC, APEH, API5, APOBR, APPL1, ARAF, ARAP1, ARAP3, ARFGEF2, ARFIP1, ARHGAP1, ARHGAP12, ARHGAP17, ARHGAP21, ARHGAP25, ARHGAP27, ARHGAP30, ARHGAP35, ARHGAP4, ARHGAP45, ARHGAP9, ARHGEF12, ARHGEF2, ARHGEF6, ARHGEF7, ARID1A, ARK2N, ARMC10, ARNT, ARRB1, ASAP1, ASMTL, ATF2, ATF7IP, ATL2, ATN1, ATP2B1, ATP2B4, ATP5F1B, ATP6V1G1, ATP7A, ATRX, ATXN2L, B4GALT1, BABAM1, BACC1, BACH1, BAG6, BAZ1A, BAZ1B, BAZ2A, BCCIP, BCKDHA, BCKDK, BCL10, BCL3, BCLAF1, BCOR, BIN1, BIN2, BLNK, BLOC1S3, BMP2K, BNIP2, BNIP3L, BOD1L1, BPTF, BRAF, BRD4, BSG, BUD13, BZW1, C1orf35, C2CD2L, C2CD5, C3AR1, C9orf78, CAAP1, CAD, CALHM6, CAMK1, CAMK1D, CAMSAP2, CANX, CAP1, CARD9, CARHSP1, CARMIL1, CASC3, CBX1, CBX3, CCDC12, CCDC6, CCDC86, CCDC88A, CCDC88B, CCDC97, CCM2, CCNK, CCNL2, CCNT2, CCNY, CCNYL1, CCR1, CCR7, CD2AP, CD33, CD44, CD74, CDC42BPB, CDC42EP3, CDK11A, CDK12, CDK16, CDK17, CDK7, CDKN1B, CDKN2AIP, CDS2, CDYL, CEBPZ, CEP170, CEP43, CFAP44, CFL1, CGN, CHAF1B, CHAMP1, CHD1, CHD2, CHD4, CHD8, CHMP3, CIC, CIRSR, CKAP5, CLASP1, CLASP2, CLIC1, CLIP1, CLIP2, CLN6, CLNS1A, CMKLR1, CMTR1, CNKSR3, CNOT12, CNOT2, COPB2, CPSF7, CRTC3, CSRP1, CSTF3, CTNNA1, CTNNB1, CTNND1, CTPS2, CTR9, CUL4A, CWC22, CX3CR1, CXCR4, CXorf38, CYBA, CYBRD1, CYFIP1, DAB2, DAPK1, DBNL, DCAF8, DDB2, DDX21, DDX23, DDX24, DDX3X, DDX46, DDX51, DDX54, DDX55, DEK, DENND4A, DENND4B, DENND4C, DHCR7, DHX16, DHX29, DKC1, DMD, DNAJB6, DNAJC5, DNHD1, DNLZ, DNTTIP2, DOCK10, DOCK11, DOCK2, DOCK4, DOCK8, DOK3, DOP1B, DPF2, DPYSL2, DSP, DTD1, DTX3L, DVL3, DYNC1LI1, DYNC1LI2, DYRK1B, EAF1, EDC3, EDC4, EEF1B2, EEF1D, EEF2, EFHD2, EHBP1L1, EHD1, EIF2A, EIF2B5, EIF3B, EIF3CL, EIF3G, EIF4B, EIF4ENIF1, EIF5, EIF5B, ELF1, ELF4, ELMO1, EML3, EML4, EMSY, ENSA, EP300, EP400, EPB41, EPB41L2, EPB41L3, EPRS1, EPS15L1, ERC1, ERCC5, ERF, ESYT1, ETV3, ETV6, EVI2B, EVL, EXOC1, EXOSC7, F11R, FAF1, FAM234B, FAM53B, FARP1, FBL, FCER1G, FCHO2, FERMT3, FFAR2, FGD3, FGD5, FHOD1, FILIP1L, FIP1L1, FKBP15, FLII, FMNL1, FMNL2, FMNL3, FNBP1, FNBP1L, FNBP4, FNTA, FOXN3, FRMD4A, FRYL, FTH1, FUNDC1, FXR2, FYB1, G3BP1, GAB2, GAK, GAPVD1, GIGYF2, GIT1, GIT2, GMIP, GOLM2, GORASP2, GPA33, GPALPP1, GPAT3, GPATCH8, GPBP1, GPHN, GPN1, GPR157, GPR183, GPR34, GPRIN3, GPSM3, GRAMD1A, GRAMD2B, GRAMD4, GRIPAP1, GTF2F1, GTF2I, GTF3C2, GTF3C3, GTF3C4, GTPBP1, GYS1, H1-10, H1-4, H1-5, H3-4, H3C15, HCFC1, HCLS1, HDAC1, HDAC2, HDAC4, HDAC7, HDGF, HECTD1, HERC1, HERC2, HEXIM2, HIRIP3, HIVEP3, HMGA1, HMGA2, HMGB1, HMGCS1, HMGN1, HMGN3, HNRNPA1, HNRNPA2B1, HNRNPA3, HNRNPC, HNRNPD, HNRNPH1, HNRNPK, HNRNPU, HNRNPUL1, HNRNPUL2, HPS5, HSP90AA1, HSP90AB1, HTT, ICAM3, IFI16, IFIT3, IGF2BP1, IGF2R, IL16, IL17RA, IL1A, IL1RAP, ILF3, INTS1, IPO5, IQGAP1, IQGAP2, IRAG2, IRF2BP1, IRF2BP2, IRF2BPL, ITGAV, ITGB2, ITPRID2, ITSN2, IVNS1ABP, IWS1, JADE3, JUNB, JUND, KCNAB2, KCTD12, KDM1A, KDM1B, KDM2B, KHDRBS1, KIAA0930, KIAA1143, KIAA1191, KIF1C, KIF21A, KIF2B, KRI1, KTN1, LAIR1, LAMA5, LARP1, LARP4, LARP4B, LARP7, LASP1, LAT2, LBR, LCP1, LCP2, LEO1, LILRB3, LIMD2, LIN28B, LMNA, LMNB2, LMO7, LPAR1, LPAR5, LPXN, LRMDA, LRRFIP2, LRWD1, LSM14A, LSP1, LSR, LST1, LUZP1, LYAR, LYN, MACF1, MACROH2A1, MADD, MAP1S, MAP3K1, MAP3K11, MAP3K2, MAP4, MAP7D1, MAPK3, MAPRE1, MARCKS, MARCKSL1, MARF1, MARK2, MARK3, MAST2, MATR3, MBD1, MBD2, MBP, MCF2L, MCM2, MCMBP, MCOLN1, MCRIP1, MDC1, MECP2, MED1, MED24, MEF2A, MEF2C, MEFV, MEPCE, MESD, MFAP1, MGMT, MIA3, MICAL1, MICALL1, MINK1, MKI67, MKNK1, MLLT1, MOB1B, MON1A, MON2, MORC2, MPHOSPH8, MPP1, MRE11, MRPS16, MRTFA, MSL2, MSN, MTA2, MTDH, MTMR10, MTMR3, MTOR, MVD, MVP, MYCBP2, MYH9, MYL9, MYO18A, MYO1F, MYO5A, MYO9B, MYSM1, N4BP1, N4BP2, NAA25, NACA, NADK, NAGK, NAP1L4, NCBP1, NCF4, NCK1, NCK2, NCOA6, NCOR2, NDRG1, NDRG2, NDRG3, NELFB, NELFE, NEMF, NF1, NFATC2, NFATC2IP, NFKBIE, NHERF1, NHSL3, NIBAN1, NIBAN2, NIPBL, NISCH, NOC2L, NOLC1, NOP56, NOP58, NPM1, NRDC, NSD3, NSRP1, NSUN2, NUCKS1, NUCLEOLIN, NUFIP2, NUP153, NUP88, NUP98, OGFR, OGFRL1, OSBP, OSBPL11, OSBPL3, OSTF1, OTUD4, OXSR1, PABIR1, PACS1, PACSIN2, PAG1, PAGR1, PAK1, PAK2, PAK4, PALLD, PALM2AKAP2, PANK2, PARP12, PARP4, PATL1, PAXX, PBDC1, PBRM1, PCBP1, PCF11, PCIF1, PCM1, PCNP, PCYT1A, PDAP1, PDCD4, PDHA1, PDIA6, PDLIM4, PDS5A, PDS5B, PDXDC1, PEA15, PEAK1, PELP1, PFKFB2, PFKFB3, PGAM1, PGK1, PGM1, PGM2, PGRMC1, PGRMC2, PHACTR4, PHF2, PHF6, PHF8, PHKA2, PHRF1, PI4K2A, PI4KB, PIEZO1, PIGR, PIK3AP1, PIK3R5, PIK3R6, PIKFYVE, PKD2, PKM, PKN1, PLA2G4A, PLCB3, PLCL2, PLEK, PLEKHG3, PLEKHO2, PLXDC2, PML, PNISR, PNKP, PNN, POGZ, POLD3, POLR1F, POLR2M, POP1, PPFIBP2, PPHLN1, PPIG, PPIL4, PPIP5K2, PPP1R10, PPP1R12A, PPP1R18, PPP1R2, PPP1R7, PPP1R9B, PPP4R3A, PRAG1, PRAM1, PRCC, PREX1, PRKAA1, PRKAB1, PRKAR1A, PRKAR2A, PRKAR2B, PRKCA, PRKCD, PRKD2, PRP4K, PRPF31, PRPF38B, PRPSAP1, PRPSAP2, PRRC2C, PSD4, PSIP1, PSMA3, PSMD2, PSME3, PTAFR, PTBP1, PTDSS1, PTK2B, PTPN12, PTPN23, PTPN6, PTPN7, PTPRC, PUM1, PUM2, PURB, PVR, PWP1, PXK, PXN, PYGO2, RAB11FIP1, RAB12, RAB14, RAB3GAP1, RAB7A, RABEP1, RAD23A, RAD9A, RAF1, RALBP1, RALGAPA1, RALGAPA2, RALY, RANBP2, RANBP3, RAP2A, RAPGEF1, RAPGEF6, RAPH1, RASAL2, RASAL3, RASSF2, RB1, RBBP6, RBM12B, RBM14, RBM15, RBM17, RBM23, RBM25, RBM34, RBM39, RBM8A, RBMX, RBMX2, RCC1, RCOR1, RCSD1, REEP4, RELL1, RER1, RFFL, RFTN1, RGS14, RIC1, RIC8A, RIPK2, RIPK3, RIPOR2, RNF113A, RNF14, RNF20, RNF213, RNPS1, RPAP3, RPL14, RPL23A, RPLP0, RPLP2, RPRD1B, RPRD2, RPS6, RPS6KA1, RPS6KA3, RPS6KC1, RPTOR, RRAGC, RRBP1, RSF1, RSL1D1, RSPH3, RSRC1, RTN1, RTN4, RUBCN, SAC3D1, SAFB, SAMD1, SAMD4B, SAMHD1, SAMSN1, SAP30BP, SASH1, SASH3, SCAF1, SCAMP2, SCAMP3, SDE2, SEC16A, SEC22B, SEC31A, SEC62, SELPLG, SENP3, SEPTIN2, SEPTIN6, SEPTIN9, SERBP1, SERF2, SERINC1, SET, SETD1A, SETX, SF1, SF3A1, SF3B2, SFSWAP, SFT2D1, SGPP1, SGTA, SH2B2, SH2D3C, SH3BP1, SH3BP2, SH3BP5L, SH3KBP1, SH3PXD2A, SHTN1, SIGLEC7, SIN3A, SIPA1, SIRPA, SIRT2, SKAP2, SLAIN2, SLC12A6, SLC16A1, SLC16A3, SLC1A4, SLC29A1, SLC2A6, SLC39A7, SLC43A2, SLC4A2, SLC4A7, SLC8A1, SLC9A1, SLCO2B1, SLCO4C1, SLIRP, SLK, SLTM, SMARCA5, SMARCAD1, SMARCC2, SMC3, SMC4, SMCR8, SMN1, SNIP1, SNRNP70, SNW1, SNX1, SNX17, SNX2, SNX5, SON, SOWAHD, SP1, SP100, SP110, SPAG9, SPECC1, SPG11, SPN, SPP1, SPTBN1, SQSTM1, SRC, SRF, SRFBP1, SRGAP2, SRP72, SRPK2, SRRM1, SRRM2, SRSF1, SRSF11, SRSF2, SRSF4, SRSF5, SRSF6, SRSF7, SSB, SSBP1, SSH1, SSR1, SSR3, SSRP1, STARD10, STARD3NL, STIM1, STIM2, STK10, STK11IP, STMN1, STRN, STRN4, STUB1, STX12, STX4, STX7, SUB1, SUDS3, SUFU, SUGP1, SUN2, SUZ12, SVIL, SYNRG, SZRD1, TAB2, TACC1, TACC3, TAGAP, TAGLN2, TANC2, TAOK3, TBC1D1, TBC1D10B, TBC1D15, TBC1D22A, TBC1D25, TBC1D2B, TBC1D4, TBC1D5, TBC1D9B, TCEA1, TCEAL5, TCOF1, TERF2IP, TFE3, TFEB, TFIP11, TFPT, TGOLN2, THEMIS2, THRAP3, THUMPD1, TIAM1, TJAP1, TJP2, TKT, TLE3, TLE4, TMCC1, TMCC2, TMEM184B, TMEM245, TMEM51, TMPO, TMX1, TNFAIP3, TNS3, TOM1, TOM1L1, TOMM20, TOMM34, TOP2B, TOR1AIP1, TP53BP1, TP53I11, TPD52, TPD52L2, TRAF1, TRAFD1, TRAM1, TRAPPC10, TRAPPC14, TRERF1, TRIM28, TRIM33, TRIM36, TRIP10, TRIP12, TRPM2, TRPT1, TRRAP, TSC2, TSLIG2, TTLL12, TUBA1A, TUBB4B, TWF2, TXLNA, TYROBP, U2AF1, U2SURP, UBA1, UBAP2L, UBE2O, UBE4B, UBL7, UBXN7, UFL1, UNC13D, UNC5B, UNC93B1, USP10, USP14, USP15, USP20, USP24, USP39, USP7, USP9X, UTP18, VAMP4, VAPA, VASH1, VASP, VDAC1, VIM, VIPAS39, VIRMA, VPS4B, VPS50, VSIR, WAC, WAPL, WASHC2A, WASHC2C, WDR20, WDR37, WDR44, WDR55, WIPF1, WIZ, WNK1, WRAP53, WTAP, XPC, XRN2, YAF2, YBX1, YTHDC1, YY1, ZBTB17, ZBTB7A, ZC3H13, ZC3H14, ZC3H18, ZC3H4, ZC3HAV1, ZC3HC1, ZCCHC8, ZDHHC5, ZFC3H1, ZFP36L1, ZFP91, ZFR, ZFYVE26, ZMYM4, ZMYND8, ZNF106, ZNF148, ZNF22, ZNF316, ZNF592, ZNF609, ZNF687, ZNHIT3, ZNRF2, ZRANB2, ZYX

Column: media-3.xlsx-_Neuron_PPM1D_tr_vs_Control-Gene_Symbol_1
Caption: were downregulated in the PPM1D+/tr neurons (p<0.05, corresponds to a p-value of 4.32, see **Additional file 3: Table S1**)  Additional file 3: Table S1. Neuron proteomics, PPM1D+/tr vs controls. Tab 1. Gene Ontology (GO) analysis. Control sample names on top are shown in pastel; 1 and 4, 2 and 3 are biological duplicates. PPM1D+/tr samples are shown in light green. Samples 1 and 2, as well as 3 and 5, are biological duplicates. Differentially expressed proteins are arranged in descending order based on highest to lowest scores in a comparison of all PPM1D+/tr samples vs all controls. The score is calculated by multiplying Fold Change by the p-value (−log 2 of 4.32 corresponds to p=0.05). Tabs 2 and 3 (Neuron PPM1D+/tr Up KEGG and Neuron PPM1D+/tr Down KEGG, respectively) shows the KEGG analysis of all proteins that increased and decreased in the PPM1D+/− samples
Genes (61): AGPAT4, AGRN, ARHGAP1, ARRB2, ASMTL, ATP1B1, ATP5PO, ATXN2L, AUP1, BRD3, C5orf22, CDK5RAP3, CHAMP1, CHORDC1, CNOT1, CNTN1, COMMD6, COXFA4, CRIP2, CSNK1G2, CTNND1, CTTN, CUL4B, DDAH2, DKC1, EDIL3, EPHB1, FAT3, GSTZ1, H1-10, HNRNPH3, IBA57, IFT27, KIF4B, KIF5B, LMBRD1, MRPL22, MSRB2, NCAM2, PARN, PDS5A, PELI2, PI4K2A, PJA2, POFUT1, POLR2C, RAB34, SEC23B, SESN2, SHMT2, SLC25A5, SLK, SMARCE1, SVIL, TANC2, TSPAN31, TTC19, TUB, UAP1, UPF2, YWHAH
